Source: Rummagene, which extracts columns of genes from supplementary tables. Genes are given as human symbols even where the study used another organism, and not in the table's order.

Genes (21): CXCL5, IL31, IL3, CCL7, IL27, IL22, CXCL10, IL17A, IL4, IL9, CCL5, IL5, IL2, TNF, IL18, IL6, IFNG, IL10, LIF, IL13, CCL2
Column: Table_1.xlsx-Figure_4-Brain; Table_1.xlsx-Figure_4-Serum

Paper: PMC12580358
